Paper: PMC9314326
Source: Rummagene, which extracts columns of genes from supplementary tables. Genes are given as human symbols even where the study used another organism, and not in the table's order.

Column: 41398_2022_Article_2042.nxml--Gene
Caption: candidate loci interacting with felt loved as a child at GSAP (rs2068031, P = **4**)  The summary of genetic variants interacting with felt loved as a child for age at onset of depression in malesGSAPPTPDC1LINC01564CMYA5ARHGAP45XRCC5LINC01933ANXA10ANKFN1C8orf37-AS1KIRREL3
Genes (8): ARHGAP45, GSAP, ANKFN1, XRCC5, CMYA5, KIRREL3, ANXA10, PTPDC1
